Paper: PMC12765307
Source: Rummagene, which extracts columns of genes from supplementary tables. Genes are given as human symbols even where the study used another organism, and not in the table's order.

Column: 12931_2025_3428_MOESM1_ESM.docx-1-Genes
Genes (9): AHR CYP1A1 IL13 IL17A IL4 IL5 IL6 SPTLC1 SPTLC2

Column: 12931_2025_3428_MOESM1_ESM.docx-3-Genes
Genes (37): AHR AHRR AIP AKR1A1 AKR1C1 AKR1C2 AKR1C3 AKR1C4 ALDH3A1 ARNT ARNT2 CBR1 CYP1A1 CYP1A2 CYP1B1 EPHX1 EPHX2 EPHX3 EPHX4 GSTK1 IL17A IL17F IL22 KPNA1 KPNB1 LPO NQO1 PTGES3 UGT1A1 UGT1A10 UGT1A3 UGT1A4 UGT1A5 UGT1A6 UGT1A7 UGT1A8 UGT1A9

Column: 12931_2025_3428_MOESM1_ESM.docx-4-Genes
Genes (39): AHR AHRR AIP AKR1A1 AKR1C1 AKR1C2 AKR1C3 AKR1C4 ALDH3A1 ARNT ARNT2 CBR1 CYP1A1 CYP1A2 CYP1B1 EPHX1 EPHX2 EPHX3 EPHX4 GSTK1 HSP90AA1 HSP90AB1 IL17A IL17F IL22 KPNA1 KPNB1 LPO NQO1 PTGES3 UGT1A1 UGT1A10 UGT1A3 UGT1A4 UGT1A5 UGT1A6 UGT1A7 UGT1A8 UGT1A9
